Paper: PMC5552029
Source: Rummagene, which extracts columns of genes from supplementary tables. Genes are given as human symbols even where the study used another organism, and not in the table's order.

Column: pone.0182470.s006.docx-0-gene_ID_ENSG
Caption: HD, a total of 169 genes were differentially expressed in BM-MSC from MPN patients (S2–**S4**)  Top-10 genes detected as differentially expressed (Up-regulated) using SAM algorithm.(DOCX)  Click here for additional data file
Genes (18): MYADM ALG9 TEX261 SPRYD4 TMEM254 GORASP2 RBM4B TBXA2R TMPRSS11B PIGU CDA MLF2 ASB8 CRADD OR8J1 COPS3 VAPB PCDHGA2

Column: pone.0182470.s006.docx-0-gene_symbol
Genes (19): TEX261 TMEM254 FDXACB1 COPS3 PIGU CDA SPRYD4 TBXA2R VAPB RBM4B PCDHGC5 CRADD MLF2 MYADM OR8J1 DHRS11 GORASP2 ASB8 TMPRSS11B

Column: pone.0182470.s003.docx-0-Gene_symbol
Caption: out using the High Capacity kit (Applied Biosystems, Foster City, CA, USA). Gene expression (**S1 Table**)  Panel of genes used in RT-PCR assays.(DOCX)  Click here for additional data file
Genes (12): MYADM TNF HDAC8 ANGPT1 BMP2 THPO CXCL12 GAPDH KIT SPP1 JAG1 NFKBIB
